Paper: PMC7423945
Source: Rummagene, which extracts columns of genes from supplementary tables. Genes are given as human symbols even where the study used another organism, and not in the table's order.

Column: 41598_2020_Article_70541.nxml--Gene_name
Caption: comparison of protein abundance at high level stimulation (HLS), with its 10–100-fold increased oestradiol (E**2**)  List of the 72 significantly changed proteins during controlled ovarian hyperstimulation, P < 0.01ORM1APOEHPSAA2–SAA4; SAA4F5PRG4CLEC3BIGKV1–17IGLV3–9C4BPASERPING1C6SERPINC1GPX3BCHEORM2PROS1C4BPBIGLV1–44ECM1IGJ; JCHAINIGHV3–72TTRIGLC3; IGLC2APOBGSNC1QBCFIAPODAPOC1HRGCD14PGLYRP2APOA2SERPINF2IGKV3–11C1QAC7IGHG1C8GSERPINA3C4BCFBITIH4APOA1KNG1FBLN1FGGAHSGFGAFGBSERPINA1SERPINA7GCHABP2CPVWFVTNSERPINA6LBPFETUBACTBAGTSHBGPZPHBBHBA1HSPA8HSPA5CPS1
Genes (61): ACTB, AGT, AHSG, APOA1, APOA2, APOB, APOC1, APOD, APOE, BCHE, C1QA, C1QB, C4B, C4BPA, C4BPB, C6, C7, C8G, CD14, CFB, CFI, CLEC3B, CP, CPS1, ECM1, F5, FBLN1, FETUB, FGA, FGB, FGG, GC, GPX3, GSN, HABP2, HBA1, HBB, HP, HRG, HSPA5, HSPA8, ITIH4, KNG1, LBP, ORM1, ORM2, PGLYRP2, PRG4, PROS1, PZP, SERPINA1, SERPINA3, SERPINA6, SERPINA7, SERPINC1, SERPINF2, SERPING1, SHBG, TTR, VTN, VWF
